Source: Rummagene, which extracts columns of genes from supplementary tables. Genes are given as human symbols even where the study used another organism, and not in the table's order.

Genes (64): ADAM17, ALDOA, AP3B1, AREG, ATM, ATP2A2, ATR, B2M, CANX, CAPZB, CAV1, CD44, CRKL, ENO1, EPHA2, FASN, GAPDH, GLA, GNAQ, GUSB, HDAC2, HLA-A, HLA-C, HMGCR, HSPA1A, HSPA5, IFIH1, IGF2R, ITCH, ITGA6, ITGB1, JAK2, LDHA, LDLR, MET, MT-ATP6, MT-CO2, NDUFS2, NF1, NOTCH1, NOTCH2, NOTCH3, PARP1, PCNA, PDIA3, PLAU, PPP1CB, PRKDC, PSMC5, PSMD6, PTPN11, RAB5A, RAB7A, RAB8A, RBX1, RIGI, SERPINE1, SLC9A1, SORT1, STAT6, TGFB1, TGFBR1, TGFBR2, XPO1
Column: main.nxml--Gene_Protein; mmc4.xlsx-Sheet1-Gene
Caption: 204, disease type count (out of 3), and pathway count (out of 31)) in **Table 2**  The shortlisted 64 host proteins with their degree in host-host PPI , disease count (out of 204), disease type count (out of 3), and pathway count (out of 31). Some of the proteins that are known to be targeted by other viruses were also highlightedADAM17ALDOAAP3B1AREGATMATP2A2ATP6ATRB2MCANXCAPZBCAV1CD44COX2CRKLDDX58ENO1EPHA2FASNGAPDHGLAGNAQGUSBHDAC2HLA-AHLA-CHMGCRHSPA1AHSPA5IFIH1IGF2RITCHITGA6ITGB1JAK2LDHALDLRMETNDUFS2NF1NOTCH1NOTCH2NOTCH3PARP1PCNAPDIA3PLAUPPP1CBPRKDCPSMC5PSMD6PTPN11RAB5ARAB7ARAB8ARBX1SERPINE1SLC9A1SORT1STAT6TGFB1TGFBR1TGFBR2XPO1

Genes (1427): AAR2, AASDHPPT, AASS, AATF, ABCB10, ABCB8, ABCC1, ABCC10, ABHD16A, ABHD5, ACAD9, ACADM, ACADS, ACADSB, ACAT1, ACE2, ACLY, ACO1, ACP2, ACSF2, ACSL3, ACTR3, ACVR1, ACVR1B, ACVR2A, ADAM17, ADAM9, ADAMTS1, ADCY6, ADCY9, ADGRA3, ADGRG1, ADGRG6, ADIPOR1, ADPGK, AFG2B, AGMAT, AGPAT3, AGPS, AHCYL1, AIFM1, AK4, AKAP8, AKAP8L, AKAP9, AKR1A1, AKR1B1, AKR7A2, ALDH1A2, ALDH5A1, ALDOA, ALG11, ALG13, ALG14, ALG5, ALG6, ALG8, AMIGO2, ANGPT4, ANO6, ANXA2, ANXA5, ANXA6, AP2A2, AP2M1, AP3B1, APOB, APOOL, AREG, ARF6, ARFGEF1, ARFGEF2, ARFIP1, ARHGEF2, ARL6IP6, ARPC4, ARSL, ASGR1, ATAD3A, ATAD3B, ATE1, ATG9A, ATL2, ATM, ATP11C, ATP12A, ATP13A1, ATP13A3, ATP1A1, ATP1B1, ATP2A2, ATP2A3, ATP2B4, ATP5F1A, ATP5F1B, ATP5F1D, ATP5F1E, ATP5MG, ATP5PB, ATP5PD, ATP6AP1, ATP6V0A2, ATP6V1A, ATP6V1B1, ATP7B, ATP8B1, ATP8B2, ATR, AXL, B2M, B3GALT6, B3GAT3, B4GALT7, B4GAT1, BAG2, BAG5, BAG6, BAMBI, BCAM, BCAP31, BCAS2, BCKDK, BCS1L, BET1, BLVRA, BLVRB, BMERB1, BMPR1A, BMPR1B, BMPR2, BNIP3L, BOP1, BRD2, BRD4, BRI3BP, BROX, BSCL2, BSG, BTAF1, BZW2, C15orf61, C1QBP, C1QL1, C1orf159, C1orf50, C2CD2, C5, C5orf15, C6orf120, CA12, CAAP1, CACNG6, CALM1, CALML5, CALU, CANT1, CANX, CAP1, CAPZA1, CAPZA2, CAPZB, CAV1, CAV2, CAVIN1, CAVIN2, CBR1, CCDC22, CCDC86, CCDC93, CCPG1, CCT3, CCT4, CCT5, CCT6A, CCT7, CCT8, CD38, CD44, CD70, CD81, CD99, CD99L2, CDC50B, CDH16, CDH17, CDK1, CDK5RAP2, CDK5RAP3, CDKAL1, CELSR2, CEMIP2, CENPF, CEP112, CEP128, CEP135, CEP170, CEP170B, CEP250, CEP350, CEP43, CEP55, CEP68, CEP85L, CERS2, CHMP2A, CHPF, CHPF2, CHPT1, CHST14, CISD3, CIT, CKAP4, CLCC1, CLCN7, CLDN1, CLDN12, CLIP1, CLIP4, CLPB, CLTRN, CLU, CMIP, CNDP2, CNNM3, CNTNAP3, CNTNAP3B, CNTRL, COG1, COG2, COG3, COG7, COL6A1, COLGALT1, COMMD1, COMMD10, COMMD3, COMMD5, COMMD6, COMMD8, COMMD9, COMT, COPA, COPB1, COPB2, COPG2, COQ8B, CORO1C, COTL1, CPD, CPSF3, CRIM1, CRKL, CRTC3, CS, CSDE1, CSGALNACT1, CSNK2A2, CSNK2B, CTDNEP1, CTNNA1, CTNNA2, CTSB, CUL2, CUX1, CWC27, CXCL5, CYB5A, CYB5B, CYB5R3, CYBRD1, CYP1B1, CYP2S1, CYP4F8, CYRIB, DAD1, DAGLB, DCAF7, DCAKD, DCBLD2, DCTN2, DCTPP1, DDOST, DDR1, DDT, DDX10, DDX20, DDX21, DDX23, DDX24, DDX39A, DDX41, DEGS1, DENND11, DERL3, DGLUCY, DHCR24, DHRS7, DIMT1, DIS3, DKC1, DLD, DLG1, DLGAP4, DNA2, DNAJA1, DNAJA2, DNAJA3, DNAJB2, DNAJC10, DNAJC11, DNAJC19, DNAJC7, DNMT1, DOCK5, DOCK6, DOCK7, DOLK, DPH5, DPM1, DPY19L1, DPY19L2, DPY19L3, DRAM2, DSC3, DSP, DTNB, DTYMK, DYNC2H1, EBNA1BP2, EBP, ECE1, ECI1, ECSIT, EDC4, EDEM3, EEA1, EEF1A2, EFHD2, EFNB1, EGFL7, EIF2A, EIF3A, EIF3B, EIF3E, EIF4E2, EIF4H, ELF3, ELMO2, ELOB, ELOC, ELOVL5, ELOVL6, ELOVL7, EMC1, EMC10, EMC2, EMC3, EMC4, EMC8, EMD, ENDOD1, ENO1, ENTPD4, ENTPD6, EPCAM, EPHA2, EPHB2, EPHB3, ERBB2, ERC1, ERGIC1, ERGIC2, ERLEC1, ERLIN1, ERLIN2, ERMP1, ERO1B, ERP44, ETFA, EVA1C, EXOG, EXOSC2, EXOSC3, EXOSC5, EXOSC7, EXOSC8, EXT1, EXTL2, EXTL3, EZR, F2RL1, FADS2, FAF2, FAM162A, FAM20B, FAM20C, FAM234A, FAM8A1, FANCD2, FANCG, FANCI, FAR2, FAS, FASN, FASTKD1, FASTKD5, FBLN5, FBN1, FBN2, FBXL12, FBXO46, FGA, FGB, FGFR1, FH, FITM2, FKBP10, FKBP15, FKBP1A, FKBP3, FKBP7, FKBP8, FKRP, FLNC, FLRT3, FMR1, FOCAD, FOXK1, FOXRED2, FPGS, FSCN1, FURIN, FUT8, FXYD2, FYCO1, G3BP1, G3BP2, GABARAPL2, GAL3ST1, GALK1, GALNT1, GALNT10, GALNT12, GAPDH, GARRE1, GBF1, GCC1, GCC2, GCLC, GCNT3, GDF15, GEMIN4, GET4, GFER, GGCX, GGH, GGT1, GHITM, GIGYF2, GINM1, GJA1, GLA, GLCE, GLO1, GNA13, GNAQ, GNAS, GNB1, GNG5, GOLGA2, GOLGA3, GOLGA5, GOLGA7, GOLGB1, GOLIM4, GOLM1, GOLM2, GORASP1, GORASP2, GOSR1, GOSR2, GPAA1, GPAT4, GPD2, GPHRA, GPI, GPR37, GPR39, GPX1, GPX8, GRIPAP1, GRPEL1, GSK3A, GTF2F2, GTF3C1, GTPBP4, GUF1, GUSB, HACD2, HACD3, HADHA, HARS2, HAUS6, HAX1, HDAC2, HEATR3, HECTD1, HERC1, HERC2, HERPUD1, HFE, HIGD2A, HINT1, HLA-A, HLA-C, HLA-DMB, HLA-E, HLA-G, HMGCR, HMGCS2, HMOX1, HMOX2, HNRNPA0, HNRNPUL1, HNRNPUL2, HOOK1, HOOK2, HOOK3, HP1BP3, HPCAL1, HS2ST1, HS6ST2, HSBP1, HSPA13, HSPA1A, HSPA4, HSPA4L, HSPA5, HSPA9, HTATIP2, HYOU1, IBTK, IDE, IDH1, IFIH1, IFITM1, IFNGR1, IGF2R, IGFBP3, IGFBP4, IL10RB, IL13RA1, IL17RA, IL31RA, IL6ST, IMMT, IMPDH2, INHBE, INTS1, INTS12, INTS2, INTS4, INTS5, INTS7, INTS8, IPO11, IPO13, IPO8, IRAK1, ITCH, ITGA3, ITGA6, ITGB1, ITM2B, ITM2C, ITPRIPL2, JAK2, JAKMIP1, JRK, KANK2, KDELR1, KHSRP, KIAA0319, KIAA0930, KIF5B, KLHDC2, KREMEN1, KRI1, KYNU, L2HGDH, LAP3, LAPTM4A, LARP1, LARP4B, LARP7, LBR, LCLAT1, LDAF1, LDAH, LDHA, LDHB, LDLR, LEMD3, LETMD1, LGALS3, LGR4, LMAN1, LMAN2, LMAN2L, LMBRD2, LMCD1, LOX, LPAR1, LPCAT3, LPCAT4, LRBA, LRCH2, LRCH3, LRFN1, LRFN4, LRIG3, LRP10, LRP11, LRP12, LRP8, LRRC41, LRRC47, LRRC8A, LRRC8D, LRRN2, LSR, LSS, LTBP1, LTBR, LTN1, LUC7L2, LYAR, MACO1, MAGT1, MALL, MAN1B1, MAN2A1, MAP7D1, MAPRE1, MARK1, MARK2, MARK3, MAT2B, MAVS, MAZ, MCFD2, MCM3, MCM3AP, MDH1, MDN1, MEAK7, MED24, MEPCE, MET, METTL16, MFAP3L, MFGE8, MFSD8, MGLL, MGRN1, MGST1, MIB1, MICA, MICOS13, MIPEP, MIPOL1, MKI67, MKRN2, MLEC, MMGT1, MMP15, MOB4, MOGS, MOSPD2, MOV10, MPHOSPH10, MPZL1, MRC2, MRM3, MROH1, MRPL15, MRPS2, MRPS22, MRPS25, MRPS27, MRPS5, MRTO4, MSMO1, MSN, MT-ATP6, MT-CO2, MT-ND4, MTCH1, MTDH, MTFP1, MTFR1L, MTHFD1, MTHFD1L, MTPN, MTREX, MTX1, MUC13, MUL1, MYCBP2, MYL12A, MYL6, MYO1B, MYO6, MYOF, MYRF, NAA10, NAPA, NAPG, NARS2, NAT10, NAT14, NBR1, NCAPD3, NCAPG2, NCAPH2, NCEH1, NCOA4, NDC1, NDFIP1, NDFIP2, NDRG1, NDUFA10, NDUFA12, NDUFAF1, NDUFAF2, NDUFB11, NDUFB9, NDUFS2, NDUFS8, NECTIN2, NECTIN3, NEDD1, NEK9, NEMF, NEO1, NETO2, NEU1, NF1, NFE2L2, NGDN, NGLY1, NHERF1, NIN, NINL, NIPA1, NKRF, NLRX1, NME3, NOC3L, NOL10, NOP2, NOP53, NOP56, NOTCH1, NOTCH2, NOTCH3, NPC2, NPEPPS, NPLOC4, NPTX1, NR2C2, NR2F2, NR5A2, NRG1, NRP1, NRP2, NRSN2, NSD2, NT5C3A, NTS, NUBP2, NUBPL, NUP188, NUP210, NUP214, NUP54, NUP58, NUP62, NUP88, NUP93, NUP98, NUTF2, NVL, OAT, OCIAD2, ODR4, OFD1, OPA3, OPN3, ORAI1, ORC4, OS9, OSMR, OSTC, P3H4, PABPC1, PABPC4, PACC1, PAICS, PAK1IP1, PAQR5, PARP1, PC, PCBP1, PCBP2, PCCA, PCCB, PCDH9, PCDHA12, PCDHA4, PCDHAC2, PCDHGC3, PCNA, PCNP, PCNT, PCSK6, PDE4DIP, PDIA3, PDLIM1, PDPR, PDS5A, PDZD11, PEG10, PEX1, PEX10, PEX13, PEX2, PEX6, PFKFB3, PFKP, PGAP2, PGM1, PHLDB2, PHPT1, PI4K2A, PIGO, PIGS, PIGT, PIGU, PIP4P2, PISD, PITRM1, PKP2, PLAT, PLAU, PLD3, PLEKHA5, PLEKHF2, PLEKHG4, PLIN2, PLOD2, PLP2, PLRG1, PLS3, PLXNA1, PLXND1, PMEPA1, PMM2, PMPCA, PMPCB, PNKD, PNPLA2, POFUT1, POGLUT2, POGLUT3, POLA1, POLA2, POLD3, POLR2B, POLRMT, POMGNT1, POMT1, POR, PPA1, PPA2, PPFIBP1, PPIC, PPIL3, PPM1B, PPP1CB, PPP2R1A, PPP6R3, PPT1, PRAF2, PRIM1, PRIM2, PRKACA, PRKAR2A, PRKAR2B, PRKCSH, PRKDC, PRKRA, PROCR, PROS1, PRP4K, PRPF3, PRPF39, PRPF40A, PRPS2, PRRC2B, PRXL2A, PSAT1, PSEN2, PSMA4, PSMA6, PSMA7, PSMC1, PSMC2, PSMC5, PSMD1, PSMD11, PSMD13, PSMD2, PSMD6, PSMD7, PSMD8, PTBP1, PTBP2, PTDSS2, PTGES, PTGES2, PTGR1, PTPA, PTPMT1, PTPN11, PTPN13, PTPRA, PTPRF, PTPRJ, PTPRM, PTPRS, PTRH2, PUF60, PUSL1, PVR, PWP1, PYCR3, PYROXD2, QPCTL, QSOX1, QSOX2, RAB10, RAB13, RAB14, RAB18, RAB1A, RAB21, RAB2A, RAB31, RAB32, RAB34, RAB3D, RAB5A, RAB5B, RAB5C, RAB7A, RAB8A, RAB9A, RABGAP1L, RABL3, RACK1, RAE1, RALA, RALGAPA1, RALGAPB, RANBP6, RAP1GDS1, RBBP7, RBFOX2, RBFOX3, RBM28, RBM34, RBM39, RBM41, RBM5, RBMX, RBX1, RCN1, RCN2, RDH14, RDX, REEP5, REEP6, RELL1, RETREG2, RETREG3, RFC1, RFC2, RFC3, RFT1, RHBDD2, RHBDD3, RHBDF2, RHEB, RHOA, RHOB, RIF1, RIGI, RIPK1, RMND1, RNF130, RNF145, RNF149, RNF170, RNF19A, RNF213, RNF41, RNF5, RNF8, RNPC3, RNPEP, RO60, ROR1, RPL36, RPL39, RPS10, RPS12, RPS14, RPS17, RPS18, RPS27, RPS5, RPSA, RRP9, RSL1D1, RTN4, RUFY2, RUSF1, RUVBL1, S1PR3, SAAL1, SAMD8, SARM1, SART3, SAV1, SBNO1, SCAF4, SCAI, SCAMP1, SCAMP2, SCAMP3, SCAMP4, SCAP, SCARA5, SCARB1, SCCPDH, SCFD1, SDF2, SDF4, SEC16A, SEC61B, SEC61G, SELENOK, SELENOS, SEMA4B, SEMA4C, SEMA4F, SEPSECS, SERBP1, SERPINE1, SERPINE2, SETD2, SGCB, SGCD, SGCE, SGPP1, SGSM3, SHC1, SHTN1, SIGMAR1, SIK3, SIL1, SIRT5, SLC12A4, SLC12A6, SLC12A7, SLC15A4, SLC16A4, SLC16A6, SLC18B1, SLC19A2, SLC20A1, SLC22A5, SLC23A2, SLC25A1, SLC25A10, SLC25A11, SLC25A12, SLC25A2, SLC25A21, SLC25A22, SLC25A3, SLC25A52, SLC26A2, SLC27A2, SLC29A3, SLC2A6, SLC30A1, SLC30A5, SLC30A6, SLC30A7, SLC30A9, SLC33A1, SLC33A2, SLC35A1, SLC35A2, SLC35F5, SLC35F6, SLC37A4, SLC38A2, SLC39A14, SLC44A2, SLC45A1, SLC46A1, SLC47A2, SLC4A10, SLC4A2, SLC4A4, SLC61A1, SLC6A15, SLC6A6, SLC75A1, SLC7A6, SLC9A1, SLK, SLU7, SMC2, SMC4, SMIM1, SMOC1, SMS, SNAP25, SND1, SNIP1, SNRNP48, SNRNP70, SNRPA, SNX1, SNX17, SNX2, SNX27, SORT1, SPAG9, SPART, SPG11, SPINT2, SPIRE1, SPNS1, SPTLC2, SQLE, SRBD1, SRP19, SRP54, SRP72, SRPK1, SRPRA, SRSF5, SRXN1, SSBP1, SSX2IP, ST7, ST8SIA4, STAM2, STARD3NL, STAT6, STC2, STEAP1B, STEAP2, STEAP3, STING1, STIP1, STK11IP, STK3, STK4, STOM, STOML2, STRA6, STT3A, STT3B, STUB1, STX10, STX12, STX16, STX2, STX4, STX5, STX6, STX7, STXBP3, STXBP4, SULT1A3, SUMF2, SUN2, SURF4, SYMPK, SYNGR3, SYPL1, TAF4, TAMM41, TAPT1, TARS2, TAX1BP1, TBC1D8, TBCA, TBCB, TBCE, TBK1, TBKBP1, TBL2, TBL3, TCF12, TCIRG1, TCP1, TCTN3, TECR, TEX10, TGFB1, TGFB2, TGFBI, TGFBR1, TGFBR2, TGOLN2, THADA, THTPA, TICAM1, TIMELESS, TIMM10, TIMM10B, TIMM17A, TIMM17B, TIMM21, TIMM29, TIMM50, TIMM8B, TIMM9, TKFC, TLCD1, TLCD4, TLE1, TLE3, TLE5, TM2D3, TM9SF1, TM9SF2, TM9SF3, TM9SF4, TMED10, TMED2, TMED4, TMED5, TMED7, TMED9, TMEM106C, TMEM135, TMEM156, TMEM164, TMEM168, TMEM177, TMEM192, TMEM214, TMEM221, TMEM223, TMEM237, TMEM248, TMEM254, TMEM256, TMEM258, TMEM33, TMEM39B, TMEM41A, TMEM43, TMEM68, TMEM70, TMEM87A, TMEM97, TMOD3, TMPPE, TMT1B, TMTC4, TMUB1, TMX1, TNFAIP2, TNFRSF10A, TNFRSF10B, TNFRSF10D, TNFRSF1A, TNFRSF21, TNFSF15, TNFSF9, TNIP1, TOM1L1, TOMM70, TOP1, TOR1A, TOR1AIP1, TOR1AIP2, TOR1B, TPBG, TPM3, TPM4, TRAPPC5, TREX1, TRIM16, TRIM3, TRIM32, TRIM47, TRIM59, TRIM7, TRMT1, TRMT1L, TRPM4, TSKU, TSLIG3A, TSPAN14, TSR1, TTC27, TTF1, TTI1, TTYH3, TUBGCP2, TUBGCP3, TUSC3, TUT1, TVP23C, TYSND1, TYW1, U2AF1, UBA1, UBAP2, UBAP2L, UBE2G2, UBE3A, UBE3C, UBIAD1, UBL3, UBQLN1, UBR5, UBXN8, UCHL1, UGCG, UGGT2, UNC50, UNC93B1, UPF1, UPK1B, UPK3B, USP13, USP25, USP34, USP54, USP8, VAMP2, VAMP3, VAMP4, VAMP7, VEZT, VKORC1, VKORC1L1, VMA12, VMA22, VMP1, VPS11, VPS13A, VPS16, VPS18, VPS26A, VPS26C, VPS35L, VPS39, VPS41, VPS45, VSIR, VTI1A, WASHC4, WDFY3, WDR6, WDR72, WDR83OS, WFS1, WRAP73, WWP1, WWP2, XPO1, XPO5, XPOT, XRN2, XXYLT1, YBX3, YIF1A, YIF1B, YIPF4, YTHDF2, YWHAQ, ZC3H18, ZC3H7A, ZDHHC13, ZDHHC18, ZDHHC20, ZDHHC21, ZDHHC3, ZDHHC5, ZDHHC6, ZDHHC9, ZFC3H1, ZFPL1, ZMPSTE24, ZMYM1, ZNF148, ZNF250, ZNF318, ZNF503, ZNF581, ZNF768, ZNRF3, ZW10, ZYG11B, ZYX
Column: mmc1.xlsx-Host-viral_interaction-Host_protein
Caption: Supplementary-A

Paper: PMC8123524
